Source: Rummagene, which extracts columns of genes from supplementary tables. Genes are given as human symbols even where the study used another organism, and not in the table's order.

Genes (5): PPP1R3B, PNPLA3, NCAN, LYPLAL1, GCKR
Column: v1.xml-Table_2-Nearest

Paper: PMC4197011
